Paper: PMC10207322 (part 4 of 4)
Gene lists read by software from the paper's tables and supplementary files (Rummagene). Names were converted to human gene symbols, whatever the organism studied; row order is not kept.

Column: Table_1.xlsx-Table_S1-Unnamed_208
Caption: Click here for additional data file
Genes (9): PAPLN, FCRLA, HTN3, CENPU, STK17A, IGLL1, RBP7, TECPR2, NR5A1

Column: Table_1.xlsx-Table_S1-Unnamed_209
Caption: Click here for additional data file
Genes (10): IL2RB, DUOX1, SVIL, CCDC50, PAK1, NR5A2, FCRL5, NUP58, IAPP, UBE2B

Column: Table_1.xlsx-Table_S1-Unnamed_210
Caption: Click here for additional data file
Genes (10): OBP2B, TAGLN, PAG1, FCRL2, TSTD2, HACD2, IL2RG, NR6A1, IFNA1, KAZN

Column: Table_1.xlsx-Table_S1-Unnamed_211
Caption: Click here for additional data file
Genes (10): IL6R, PLCG2, RBP2, FCRL1, BHLHE40, FYRD1, NRP1, OTULINL, MIIP, IFNA10

Column: Table_1.xlsx-Table_S1-Unnamed_212
Caption: Click here for additional data file
Genes (10): LCN15, ELOC, OSTF1, IL7, FCGR2B, NRP2, IFNA13, TFPI2, MYO1E, MB

Column: Table_1.xlsx-Table_S1-Unnamed_213
Caption: Click here for additional data file
Genes (9): IL7R, FBXO41, CORO1A, OGFR, TIMP2, OSGEP, FGL2, CETP, IFNA14

Column: Table_1.xlsx-Table_S1-Unnamed_214
Caption: Click here for additional data file
Genes (9): TNFAIP2, IFNA16, OPRD1, GRN, FABP12, OSBPL3, POU2F2, FBXO10, CXCR2

Column: Table_1.xlsx-Table_S1-Unnamed_215
Caption: Click here for additional data file
Genes (8): TNFRSF12A, ARAP3, FABP9, OSBPL11, IFNA17, AFF3, OPRK1, IL9R

Column: Table_1.xlsx-Table_S1-Unnamed_216
Caption: Click here for additional data file
Genes (9): IFNA2, IL10RA, LGALS3, GM2A, OPRL1, OAS3, TNFSF12, NIBAN3, BPIFA1

Column: Table_1.xlsx-Table_S1-Unnamed_217
Caption: Click here for additional data file
Genes (9): OAS2, ZIC2, POU2AF1, IL15, LCNL1, OPRM1, IFNA21, F5, TNXB

Column: Table_1.xlsx-Table_S1-Unnamed_218
Caption: Click here for additional data file
Genes (9): IFNA4, FNBP4, NTN4, EVI5L, HBG1, IL15RA, C8G, OSMR, TOMM40

Column: Table_1.xlsx-Table_S1-Unnamed_219
Caption: Click here for additional data file
Genes (9): IFNA5, NRIP1, TP53INP1, SLA, UROS, SPAG11A, OXTR, IL16, EPHX1

Column: Table_1.xlsx-Table_S1-Unnamed_220
Caption: Click here for additional data file
Genes (9): TNFRSF9, PI15, RGS2, BIRC3, IFNA6, EPB41L2, NPL, TPI1, PGR

Column: Table_1.xlsx-Table_S1-Unnamed_221
Caption: Click here for additional data file
Genes (9): NOX1, PGRMC2, EGR1, NPC2, WIPF1, IDO1, TPM1, IFNA7, NAMPT

Column: Table_1.xlsx-Table_S1-Unnamed_222
Caption: Click here for additional data file
Genes (10): STX6, TPM2, PLAUR, IFNA8, EBF1, IGL, CXCL10, NLN, PMP2, TPD52

Column: Table_1.xlsx-Table_S1-Unnamed_223
Caption: Click here for additional data file
Genes (9): APOD, TRIM22, PLXNA1, IGL, E2F5, IFNB1, INPP5A, UBE2L6, NFATC2

Column: Table_1.xlsx-Table_S1-Unnamed_224
Caption: Click here for additional data file
Genes (9): IFNE, INPP5D, ORM2, TUBG1, DTX1, NFATC1, MS4A1, PLXNA2, CA2

Column: Table_1.xlsx-Table_S1-Unnamed_225
Caption: Click here for additional data file
Genes (8): IFNG, SERPING1, BCL11A, ORM1, PLXNA3, DRAM2, UAP1, IRF1

Column: Table_1.xlsx-Table_S1-Unnamed_226
Caption: Click here for additional data file
Genes (9): DMXL1, PLXNA4, TNF, IRF4, VMP1, UBE2J1, SMAD3, IFNK, NDST1

Column: Table_1.xlsx-Table_S1-Unnamed_227
Caption: Click here for additional data file
Genes (10): DENND5B, IRF5, MFSD1, CTSG, ADAM28, UMPS, PLXNB1, IGL, IFNW1, NCOA4

Column: Table_1.xlsx-Table_S1-Unnamed_228
Caption: Click here for additional data file
Genes (9): IRF6, NCKAP1L, IGF1, PCK1, DENND4B, PLXNB2, VAMP4, DNAJC10, PRTN3

Column: Table_1.xlsx-Table_S1-Unnamed_229
Caption: Click here for additional data file
Genes (8): DDR1, IGF2, STAT6, MAPK1, PLXNB3, VDAC1, IRF7, NCF2

Column: Table_1.xlsx-Table_S1-Unnamed_230
Caption: Click here for additional data file
Genes (9): WBP2, MYCN, DAPP1, ISG20, IL10, PLXNC1, NCEH1, PML, HLA-DQB2

Column: Table_1.xlsx-Table_S1-Unnamed_231
Caption: Click here for additional data file
Genes (9): PLXND1, CYTH1, IGLL1, NAIP, IL11, ITGA4, AEN, PIM1, WDHD1

Column: Table_1.xlsx-Table_S1-Unnamed_232
Caption: Click here for additional data file
Genes (9): WSB1, CYBB, PPARA, SPOPL, IL12A, NADK, ITGAM, CYSLTR1, ABCA1

Column: Table_1.xlsx-Table_S1-Unnamed_233
Caption: Click here for additional data file
Genes (9): CYBB, MAP3K8, ITGB2, IL12B, WSB2, NAAA, SIGLEC5, BPIFA2, PPARD

Column: Table_1.xlsx-Table_S1-Unnamed_234
Caption: Click here for additional data file
Genes (9): BSG, PPARG, ISG20, PIGS, WTAP, MYO5A, CYB561D2, ITGB7, IL13

Column: Table_1.xlsx-Table_S1-Unnamed_235
Caption: Click here for additional data file
Genes (9): BCL3, ZNF219, CYB561A3, LETMD1, MYO1F, PRLHR, ITK, IL15, LIMK2

Column: Table_1.xlsx-Table_S1-Unnamed_236
Caption: Click here for additional data file
Genes (9): PRLR, ZNF83, CXCR5, TMEM259, MTUS1, IL16, SMC6, JAK2, ISG20L2

Column: Table_1.xlsx-Table_S1-Unnamed_237
Caption: Click here for additional data file
Genes (9): IL17A, EVI2B, CTSZ, NOX5, MTSS1, PTAFR, SPIB, KIF2A, ACSS2

Column: Table_1.xlsx-Table_S1-Unnamed_238
Caption: Click here for additional data file
Genes (9): NOX3, PAK1, PTGDR, NR1H2, MTM1, ACIN1, IL17B, KIR2DL4, CTSH

Column: Table_1.xlsx-Table_S1-Unnamed_239
Caption: Click here for additional data file
Genes (9): IL17C, KLRB1, CREG1, WDR1, MTAP, DUOX2, CR2, PTGDS, SEL1L3

Column: Table_1.xlsx-Table_S1-Unnamed_240
Caption: Click here for additional data file
Genes (9): TLR3, ARMCX3, PTGER1, CR1, IL17D, MSN, KLRC1, UBXN6, FOXP1

Column: Table_1.xlsx-Table_S1-Unnamed_241
Caption: Click here for additional data file
Genes (9): IL17F, KLRC3, TFRC, MRPL19, TOP2A, PTGER2, CORO2B, RHOC, ART4

Column: Table_1.xlsx-Table_S1-Unnamed_242
Caption: Click here for additional data file
Genes (9): EIF2AK1, PTGER3, KLRD1, HLA-DRB1, IL18, CORO1C, MRC1, ACTL6A, IFIH1

Column: Table_1.xlsx-Table_S1-Unnamed_243
Caption: Click here for additional data file
Genes (9): LRP1, ALAS2, IRF4, IL19, CORO1A, KRTAP5-9, MPP1, PTGER4, CFB

Column: Table_1.xlsx-Table_S1-Unnamed_244
Caption: Click here for additional data file
Genes (9): LGALS9, TRIM5, MPDU1, PTGFR, PHF21A, COPS3, LAG3, LMO2, IL1A

Column: Table_1.xlsx-Table_S1-Unnamed_245
Caption: Click here for additional data file
Genes (9): COL14A1, BHLHE40, IL1B, UBE2J1, LAIR1, CNPPD1, PTH1R, MNDA, IDO1

Column: Table_1.xlsx-Table_S1-Unnamed_246
Caption: Click here for additional data file
Genes (9): APOC2, CENPN, LAIR2, PTH2R, ACTA2, IL38, CNR2, MMP9, GDF15

Column: Table_1.xlsx-Table_S1-Unnamed_247
Caption: Click here for additional data file
Genes (9): SHMT2, CLIC4, FCGR3A, MMP14, SLC22A17, RARA, IL36RN, NEDD4, LAMC1

Column: Table_1.xlsx-Table_S1-Unnamed_248
Caption: Click here for additional data file
Genes (9): ADIPOQ, NRIP3, RARB, PI3, CIITA, LCK, MGAT4A, IL36A, RRAS2

Column: Table_1.xlsx-Table_S1-Unnamed_249
Caption: Click here for additional data file
Genes (9): RARG, PGD, IL37, STAT3, LCP1, CHERP, SYK, MFSD1, SPRYD7

Column: Table_1.xlsx-Table_S1-Unnamed_250
Caption: Click here for additional data file
Genes (9): LCP2, MRTO4, CHD7, STAT1, ROBO1, TBX19, IL36B, MFNG, GCNT1

Column: Table_1.xlsx-Table_S1-Unnamed_251
Caption: Click here for additional data file
Genes (9): IL36G, MERTK, SIAH2, CEBPB, SYPL1, MIMS2, IFNL2, LEPR, ROBO2

Column: Table_1.xlsx-Table_S1-Unnamed_252
Caption: Click here for additional data file
Genes (9): MEOX1, FAXDC2, ROBO3, SOCS3, IL1RN, LGALS2, SUN2, CDKN2A, IFITM2

Column: Table_1.xlsx-Table_S1-Unnamed_253
Caption: Click here for additional data file
Genes (9): RORA, MEF2C, COL16A1, IL2, MMP11, VTA1, CDCA7L, SEMG1, LGALS9

Column: Table_1.xlsx-Table_S1-Unnamed_254
Caption: Click here for additional data file
Genes (9): IL20, CD86, MME, LMO2, SNX2, FAM167A, MEF2A, TNFSF10, RORB

Column: Table_1.xlsx-Table_S1-Unnamed_255
Caption: Click here for additional data file
Genes (9): RAB9A, ME2, RORC, CD83, LOXL2, TPRKB, IL21, CCL20, HLA-DQA1

Column: Table_1.xlsx-Table_S1-Unnamed_256
Caption: Click here for additional data file
Genes (9): SNX27, SOCS1, CD79B, AMFR, IRAG2, IL22, COQ2, ME1, RXFP1

Column: Table_1.xlsx-Table_S1-Unnamed_257
Caption: Click here for additional data file
Genes (9): CD79A, LRCH4, RNASEL, RXFP2, CCPG1, PRICKLE1, IL23A, CHMP2A, MCAM

Column: Table_1.xlsx-Table_S1-Unnamed_258
Caption: Click here for additional data file
Genes (9): IL24, CD74, CMC2, TTC7A, IRF1, RXFP3, LSP1, CD302, MBOAT1

Column: Table_1.xlsx-Table_S1-Unnamed_259
Caption: Click here for additional data file
Genes (9): DEPP1, RXRA, CD72, MBNL1, IL25, IL15, SLC15A2, ATOSB, LTB

Column: Table_1.xlsx-Table_S1-Unnamed_260
Caption: Click here for additional data file
Genes (9): CD74, BDH2, KLF1, LY9, RXRB, APOBEC3F, IL26, CD38, MAT2A

Column: Table_1.xlsx-Table_S1-Unnamed_261
Caption: Click here for additional data file
Genes (8): TFEB, PLAAT4, IL27, AOC1, MAPKAPK3, CD24, CD180, RXRG

Column: Table_1.xlsx-Table_S1-Unnamed_262
Caption: Click here for additional data file
Genes (9): CD83, CD22, SOD2, S1PR1, MAP3K5, CHIT1, IFNL2, GASK1B, LY75

Column: Table_1.xlsx-Table_S1-Unnamed_263
Caption: Click here for additional data file
Genes (8): CMBL, MAP3K1, S1PR2, LYL1, CD200, IFNL3, ARHGAP24, IFNA1

Column: Table_1.xlsx-Table_S1-Unnamed_264
Caption: Click here for additional data file
Genes (8): MAP2K6, CD40, GMPR, IFNL1, FBXO41, LYN, SCTR, CD1D

Column: Table_1.xlsx-Table_S1-Unnamed_265
Caption: Click here for additional data file
Genes (8): MANBA, SH2D1A, IL3, SWAP70, TLR7, CD1C, ATP6V1B2, SDC1

Column: Table_1.xlsx-Table_S1-Unnamed_266
Caption: Click here for additional data file
Genes (8): IL31, PPIA, SDC2, CD19, MAF, MAGEB4, BANK1, NBPF12

Column: Table_1.xlsx-Table_S1-Unnamed_267
Caption: Click here for additional data file
Genes (8): LYN, HFE, M6PR, SERPINA1, CD180, SDC3, MAL, IL32

Column: Table_1.xlsx-Table_S1-Unnamed_268
Caption: Click here for additional data file
Genes (9): NCF2, PDLIM7, MAN2B1, ZYX, LYZ, CCNG2, IL33, L3MBTL4, SDC4

Column: Table_1.xlsx-Table_S1-Unnamed_269
Caption: Click here for additional data file
Genes (9): CCDC50, MXD1, PDIA4, MAP1B, IL34, PRCP, NLRX1, SORT1, LYN

Column: Table_1.xlsx-Table_S1-Unnamed_270
Caption: Click here for additional data file
Genes (9): C11orf24, DCBLD2, PGC, SSTR1, ATP6V0B, IL4, MAP4, LY86, DNAH11

Column: Table_1.xlsx-Table_S1-Unnamed_271
Caption: Click here for additional data file
Genes (9): ACSL3, MATK, SSTR2, IL5, VEGFA, BTNL9, BCL6, GRAMD1C, LTBR

Column: Table_1.xlsx-Table_S1-Unnamed_272
Caption: Click here for additional data file
Genes (9): FARSA, LST1, SSTR5, IL6, BTLA, MBP, IKBKE, GUCD1, IL1RN

Column: Table_1.xlsx-Table_S1-Unnamed_273
Caption: Click here for additional data file
Genes (7): KLHL12, IL6ST, BTK, ISG15, MEF2C, TLR1, LRRFIP1

Column: Table_1.xlsx-Table_S1-Unnamed_274
Caption: Click here for additional data file
Genes (7): TACR1, BSG, LRRC8C, DHX58, MFNG, MET, IL7

Column: Table_1.xlsx-Table_S1-Unnamed_275
Caption: Click here for additional data file
Genes (8): IRAG2, MICB, GRK3, CHP1, BRD4, TNFAIP3, CXCL8, TEK

Column: Table_1.xlsx-Table_S1-Unnamed_276
Caption: Click here for additional data file
Genes (8): TFR2, ZNF599, CXCL9, LRCH1, TGFBR1, BMF, IL9, LARGE2

Column: Table_1.xlsx-Table_S1-Unnamed_277
Caption: Click here for additional data file
Genes (8): LPL, FCN2, MNDA, BLNK, SOAT1, JCHAIN, INHA, TGFBR2

Column: Table_1.xlsx-Table_S1-Unnamed_278
Caption: Click here for additional data file
Genes (8): MPP1, MUC4, SEC24A, INHBA, BLK, RUBCNL, TGFBR3, LPCAT2

Column: Table_1.xlsx-Table_S1-Unnamed_279
Caption: Click here for additional data file
Genes (8): THRA, MRC1, INHBB, F2R, GCA, LPAR6, JADE3, BIRC3

Column: Table_1.xlsx-Table_S1-Unnamed_280
Caption: Click here for additional data file
Genes (8): PPP1R18, THRB, PLPP5, INHBC, BCL7A, MYO1F, ELN, LMO2

Column: Table_1.xlsx-Table_S1-Unnamed_281
Caption: Click here for additional data file
Genes (7): INHBE, TIE1, BCL11A, FPR1, MTX1, IL27, LMBRD1

Column: Table_1.xlsx-Table_S1-Unnamed_282
Caption: Click here for additional data file
Genes (7): TNFRSF10A, MAPT, MYD88, RBM7, LITAF, INS, BANK1

Column: Table_1.xlsx-Table_S1-Unnamed_283
Caption: Click here for additional data file
Genes (7): BACE2, DCLRE1C, MYH10, INS-IGF2, TNFRSF10B, LIPA, LYZ

Column: Table_1.xlsx-Table_S1-Unnamed_284
Caption: Click here for additional data file
Genes (7): CCL5, CD40, MYO1D, LILRB4, INSL3, TNFRSF10C, ATP6V0A1

Column: Table_1.xlsx-Table_S1-Unnamed_285
Caption: Click here for additional data file
Genes (7): INSL4, DOCK5, LHFPL2, LEP, MYO6, ATP5F1B, TNFRSF10D

Column: Table_1.xlsx-Table_S1-Unnamed_286
Caption: Click here for additional data file
Genes (7): INSL5, MYO7A, CNGB3, TNFRSF11A, LGALS9, CYLD, ATG4A

Column: Table_1.xlsx-Table_S1-Unnamed_287
Caption: Click here for additional data file
Genes (7): ADM, NUBP1, LDLRAD4, KLKB1, TNFRSF12A, ARHGEF3, INSL6

Column: Table_1.xlsx-Table_S1-Unnamed_288
Caption: Click here for additional data file
Genes (7): ARHGAP10, TNFRSF13B, LCP2, RAB10, NELL2, CST4, JAG1

Column: Table_1.xlsx-Table_S1-Unnamed_289
Caption: Click here for additional data file
Genes (7): TNFRSF13C, HPCA, JAG2, CSRP1, APOBEC3B, NF1, LCP1

Column: Table_1.xlsx-Table_S1-Unnamed_290
Caption: Click here for additional data file
Genes (6): LAT2, MAPK14, TNFRSF14, ANXA4, SH3BGRL3, NFATC3

Column: Table_1.xlsx-Table_S1-Unnamed_291
Caption: Click here for additional data file
Genes (6): LAPTM5, JUN, AMFR, TPPP2, TNFRSF17, NFKBIA

Column: Table_1.xlsx-Table_S1-Unnamed_292
Caption: Click here for additional data file
Genes (7): LAP3, ALOX5, KITLG, ITGAV, NFKBIE, H3-3A, TNFRSF18

Column: Table_1.xlsx-Table_S1-Unnamed_293
Caption: Click here for additional data file
Genes (7): LAIR1, NKG7, MAPK1, TNFRSF19, KL, IRF5, AIM2

Column: Table_1.xlsx-Table_S1-Unnamed_294
Caption: Click here for additional data file
Genes (7): LACTB, LACRT, CCR6, MAD2L1BP, AFF3, NPAT, TNFRSF1A

Column: Table_1.xlsx-Table_S1-Unnamed_295
Caption: Click here for additional data file
Genes (7): IL12B, LECT2, TNFRSF1B, SLC25A39, KYNU, ADK, OAZ1

Column: Table_1.xlsx-Table_S1-Unnamed_296
Caption: Click here for additional data file
Genes (7): OPHN1, TLR8, LEFTY1, TNFRSF21, ADCYAP1, KRR1, TSPAN5

Column: Table_1.xlsx-Table_S1-Unnamed_297
Caption: Click here for additional data file
Genes (7): TNFRSF25, LEFTY2, GNLY, ADAM28, KIF21B, P2RX5, CBX4

Column: Table_1.xlsx-Table_S1-Unnamed_298
Caption: Click here for additional data file
Genes (8): P2RX7, TNFRSF4, LEP, CD81, RESF1, ADAM19, FARSB, TMCC1

Column: Table_1.xlsx-Table_S1-Unnamed_299
Caption: Click here for additional data file
Genes (8): MMP9, EIF2AK2, ACTA2, TNFRSF6B, TNFAIP8, PARN, DENND11, LHB

Column: Table_1.xlsx-Table_S1-Unnamed_300
Caption: Click here for additional data file
Genes (8): PAX1, LIF, TTR, ABCA1, ADGRA2, APOM, TNFRSF8, RGP1

Column: Table_1.xlsx-Table_S1-Unnamed_301
Caption: Click here for additional data file
Genes (8): LRSAM1, KIAA0040, PAX5, H2AZ2, CELF2, GRAMD1C, CACYBP, TNFRSF9

Column: Table_1.xlsx-Table_S1-Unnamed_302
Caption: Click here for additional data file
Genes (8): UBR5, TRHR, JPT2, KCNMB1, KRT8, NOD1, LTA, PFKFB4

Column: Table_1.xlsx-Table_S1-Unnamed_303
Caption: Click here for additional data file
Genes (8): LTB, NPRL3, TSHR, KANSL1L, PGM3, MAPK8, HNRNPA2B1, DNAJC10

Column: Table_1.xlsx-Table_S1-Unnamed_304
Caption: Click here for additional data file
Genes (8): MAPK3, HNRNPR, RFX1, LTBP1, TBC1D10C, JDP2, ABCB1, TUBB3

Column: Table_1.xlsx-Table_S1-Unnamed_305
Caption: Click here for additional data file
Genes (8): ITGB8, VDR, CCDC25, MCTP2, BST2, PHKA1, LTBP2, KRR1

Column: Table_1.xlsx-Table_S1-Unnamed_306
Caption: Click here for additional data file
Genes (8): BPHL, SERPINB9, EIF2AK1, VIPR1, ITGB2, LTBP3, TCTN1, SRGN

Column: Table_1.xlsx-Table_S1-Unnamed_307
Caption: Click here for additional data file
Genes (8): RAP1GAP2, PLA2G2A, PIM1, TIMM21, LTBP4, VIPR2, ITGAX, NOP16

Column: Table_1.xlsx-Table_S1-Unnamed_308
Caption: Click here for additional data file
Genes (7): ITGAM, SUMF1, PIK3CD, GRN, MDK, FAM216A, XCR1

Column: Table_1.xlsx-Table_S1-Unnamed_309
Caption: Click here for additional data file
Genes (5): ITGA6, EPB42, PIP4K2A, MIA, AIMP2

Column: Table_1.xlsx-Table_S1-Unnamed_310
Caption: Click here for additional data file
Genes (6): LINGO2, MIF, PDGFRA, CD82, ITGA4, PKP2

Column: Table_1.xlsx-Table_S1-Unnamed_311
Caption: Click here for additional data file
Genes (6): PLCG2, GNAI1, ERLIN1, IRF2, MLN, LECT2

Column: Table_1.xlsx-Table_S1-Unnamed_312
Caption: Click here for additional data file
Genes (6): MSTN, CTSS, IQGAP2, EMC1, WNT5A, PLEK

Column: Table_1.xlsx-Table_S1-Unnamed_313
Caption: Click here for additional data file
Genes (6): MAP1A, IQGAP1, PLOD2, NUP93, FURIN, NAMPT

Column: Table_1.xlsx-Table_S1-Unnamed_314
Caption: Click here for additional data file
Genes (6): IL7R, PLSCR1, NDP, KHNYN, INHBB, ADAR

Column: Table_1.xlsx-Table_S1-Unnamed_315
Caption: Click here for additional data file
Genes (6): SERPINB7, TYK2, NENF, TRANK1, PNOC, IL2RG

Column: Table_1.xlsx-Table_S1-Unnamed_316
Caption: Click here for additional data file
Genes (6): NGF, WT1, NOS2, IL23A, PNLIPRP1, PRUNE2

Column: Table_1.xlsx-Table_S1-Unnamed_317
Caption: Click here for additional data file
Genes (6): LILRA2, NMB, POU2AF1, ANKRD12, IL18, TRAF3

Column: Table_1.xlsx-Table_S1-Unnamed_318
Caption: Click here for additional data file
Genes (6): NODAL, IL13RA1, VASH1, TPT1, PRSS50, POU2F1

Column: Table_1.xlsx-Table_S1-Unnamed_319
Caption: Click here for additional data file
Genes (5): IL10RA, TPM2, ESYT2, PPIC, MOB3A

Column: Table_1.xlsx-Table_S1-Unnamed_320
Caption: Click here for additional data file
Genes (6): NPFF, PARP14, NEO1, RWDD3, PPP1CB, IKZF1

Column: Table_1.xlsx-Table_S1-Unnamed_321
Caption: Click here for additional data file
Genes (6): NYNRIN, IFNGR1, NPPA, PPP3CC, AHNAK, ZDHHC18

Column: Table_1.xlsx-Table_S1-Unnamed_322
Caption: Click here for additional data file
Genes (6): IFIT1, PPP1R3D, PRCP, NCEH1, TLR1, NPPB

Column: Table_1.xlsx-Table_S1-Unnamed_323
Caption: Click here for additional data file
Genes (6): CALCOCO1, CETN3, PRF1, IFI30, NPPC, TK2

Column: Table_1.xlsx-Table_S1-Unnamed_324
Caption: Click here for additional data file
Genes (6): IFI16, KCNJ2, PRDX2, RNF213, PRKCB, NPY

Column: Table_1.xlsx-Table_S1-Unnamed_325
Caption: Click here for additional data file
Genes (6): SH3BP5L, MX2, NRG1, ID2, PRKCQ, PPM1F

Column: Table_1.xlsx-Table_S1-Unnamed_326
Caption: Click here for additional data file
Genes (6): FAM171B, MAPK6, ICAM1, NRG2, NR1H4, FGF2

Column: Table_1.xlsx-Table_S1-Unnamed_327
Caption: Click here for additional data file
Genes (5): NRG3, RNPEP, MAPK9, FGA, ICA1

Column: Table_1.xlsx-Table_S1-Unnamed_328
Caption: Click here for additional data file
Genes (6): NRG4, MCTS1, HTR2B, TCF7L2, MNDA, PSAP

Column: Table_1.xlsx-Table_S1-Unnamed_329
Caption: Click here for additional data file
Genes (6): PSMB8, HSPBAP1, F2RL1, WDR77, NRTN, MYADM

Column: Table_1.xlsx-Table_S1-Unnamed_330
Caption: Click here for additional data file
Genes (5): PCSK1, PSMB9, TKFC, HSD17B11, NTF3

Column: Table_1.xlsx-Table_S1-Unnamed_331
Caption: Click here for additional data file
Genes (6): NTF4, TFE3, HRCT1, PSMB10, APOO, MSR1

Column: Table_1.xlsx-Table_S1-Unnamed_332
Caption: Click here for additional data file
Genes (6): NFKBIZ, PTAFR, NTS, ERRFI1, RAD50, HPGDS

Column: Table_1.xlsx-Table_S1-Unnamed_333
Caption: Click here for additional data file
Genes (6): LMBR1, PTGDS, HPCAL1, MEGF9, ARID5B, NUDT6

Column: Table_1.xlsx-Table_S1-Unnamed_334
Caption: Click here for additional data file
Genes (6): EPPIN, NUDT15, PTGER4, PGAM1, HLA-DRB4, OGN

Column: Table_1.xlsx-Table_S1-Unnamed_335
Caption: Click here for additional data file
Genes (6): PTPN1, OSGIN1, SRC, GPX1, HLA-DRB1, ISCU

Column: Table_1.xlsx-Table_S1-Unnamed_336
Caption: Click here for additional data file
Genes (6): PTPN6, OSM, HLA-DQB1, NHP2, MPO, TLR1

Column: Table_1.xlsx-Table_S1-Unnamed_337
Caption: Click here for additional data file
Genes (6): PTPN7, XPO6, ELAVL1, OSTN, HLA-DQA1, NUP58

Column: Table_1.xlsx-Table_S1-Unnamed_338
Caption: Click here for additional data file
Genes (5): ROBO3, HLA-DOA, PTPN12, OXT, EXOSC8

Column: Table_1.xlsx-Table_S1-Unnamed_339
Caption: Click here for additional data file
Genes (5): PTPRC, HLA-DMA, SP1, NUPR1, NATD1

Column: Table_1.xlsx-Table_S1-Unnamed_340
Caption: Click here for additional data file
Genes (6): PTPRCAP, PDGFA, SESN1, HK2, MRNIP, SOD1

Column: Table_1.xlsx-Table_S1-Unnamed_341
Caption: Click here for additional data file
Genes (6): TMEM121B, PDF, NUP85, HIF1A, PDGFB, PTPRF

Column: Table_1.xlsx-Table_S1-Unnamed_342
Caption: Click here for additional data file
Genes (6): ABCD4, PDGFC, DLL4, GSDME, CPQ, HHEX

Column: Table_1.xlsx-Table_S1-Unnamed_343
Caption: Click here for additional data file
Genes (6): HDGFL3, PYCR1, ADGRE2, ACCS, PDGFD, ECD

Column: Table_1.xlsx-Table_S1-Unnamed_344
Caption: Click here for additional data file
Genes (5): SLC11A1, PDGFRA, PYGB, LOC102724813, KDM5B

Column: Table_1.xlsx-Table_S1-Unnamed_345
Caption: Click here for additional data file
Genes (5): PDGFRB, PNRC1, DMBT1, HCLS1, RAB2A

Column: Table_1.xlsx-Table_S1-Unnamed_346
Caption: Click here for additional data file
Genes (5): PDGFRL, RAB11FIP2, HCK, STING1, RAB3IL1

Column: Table_1.xlsx-Table_S1-Unnamed_347
Caption: Click here for additional data file
Genes (6): SKIC2, RAC1, PDYN, SQOR, HACD1, RPP40

Column: Table_1.xlsx-Table_S1-Unnamed_348
Caption: Click here for additional data file
Genes (5): VTA1, MACROH2A1, PENK, RAC2, SEMG2

Column: Table_1.xlsx-Table_S1-Unnamed_349
Caption: Click here for additional data file
Genes (5): LTA, H2AZ2, PF4, PLAAT4, MSMO1

Column: Table_1.xlsx-Table_S1-Unnamed_350
Caption: Click here for additional data file
Genes (5): RASA2, NPTN, DES, GSDME, PF4V1

Column: Table_1.xlsx-Table_S1-Unnamed_351
Caption: Click here for additional data file
Genes (5): DCK, GSAP, RELB, PGF, PDZRN3

Column: Table_1.xlsx-Table_S1-Unnamed_352
Caption: Click here for additional data file
Genes (5): SESN2, PLAU, RFX5, DAXX, GRK3

Column: Table_1.xlsx-Table_S1-Unnamed_353
Caption: Click here for additional data file
Genes (5): RGS10, TNFRSF10A, PMCH, GRB2, TRA2B

Column: Table_1.xlsx-Table_S1-Unnamed_354
Caption: Click here for additional data file
Genes (5): TNFRSF10B, GPX1, PNOC, SRSF2, RGS13

Column: Table_1.xlsx-Table_S1-Unnamed_355
Caption: Click here for additional data file
Genes (5): POMC, EED, RNASE6, GPSM3, SLC35E2B

Column: Table_1.xlsx-Table_S1-Unnamed_356
Caption: Click here for additional data file
Genes (5): GPR34, CCL4, PPBP, SMC2, RPL23A

Column: Table_1.xlsx-Table_S1-Unnamed_359
Caption: Click here for additional data file
Genes (5): PLK4, APOBEC3H, GNPTAB, RPS6KA3, PPY

Column: Table_1.xlsx-Table_S1-Unnamed_360
Caption: Click here for additional data file
Genes (5): GNA13, PRL, ELOC, TMPRSS6, RPS28

Column: Table_1.xlsx-Table_S1-Unnamed_361
Caption: Click here for additional data file
Genes (5): PRLH, DYNLT1, SPINK5, RTN2, GLUL

Column: Table_1.xlsx-Table_S1-Unnamed_362
Caption: Click here for additional data file
Genes (5): MARCO, TIMM50, PROK1, MSMO1, GLUD1

Column: Table_1.xlsx-Table_S1-Unnamed_363
Caption: Click here for additional data file
Genes (5): GLRX, BECN1, SCP2, PROK2, TSC22D1

Column: Table_1.xlsx-Table_S1-Unnamed_364
Caption: Click here for additional data file
Genes (5): CCL2, TNFSF11, GLIPR1, TUBA4A, PSPN

Column: Table_1.xlsx-Table_S1-Unnamed_365
Caption: Click here for additional data file
Genes (5): CCL5, GLRX3, KNG1, GLA, PTH

Column: Table_1.xlsx-Table_S1-Unnamed_366
Caption: Click here for additional data file
Genes (5): CMPK1, PTH2, CSK, CCL8, GJB2

Column: Table_1.xlsx-Table_S1-Unnamed_367
Caption: Click here for additional data file
Genes (5): EZR, PTHLH, GIMAP4, KLRK1, CCL13

Column: Table_1.xlsx-Table_S1-Unnamed_368
Caption: Click here for additional data file
Genes (5): KCNH2, PTN, GIMAP2, CCL18, ZNF106

Column: Table_1.xlsx-Table_S1-Unnamed_369
Caption: Click here for additional data file
Genes (5): ZBTB17, GFRA3, PYY, CCL19, JUND

Column: Table_1.xlsx-Table_S1-Unnamed_370
Caption: Click here for additional data file
Genes (5): ZKSCAN1, JAK1, CCL23, QRFP, GFPT2

Column: Table_1.xlsx-Table_S3-Primers_for_qRT-PCR
Caption: Click here for additional data file
Genes (12): LAMB1, AREG, COL6A2, ERBB3, COL4A2, CCL2, EREG, BTC, EGR2, COL6A1, CHIT1, APOC1

Column: Table_1.xlsx-Table_S4-Unnamed_2
Caption: Click here for additional data file
Genes (45): CDK4, ARRB2, CD27, FXYD7, STX11, VAC14, DLEC1, AEBP1, ASCL1, CCL23, CD36, GLYCTK, S1PR1, KRT6A, CXCR4, CMA1, LRRC69, CITED2, ITGA3, PPP1R12B, PDPN, DHRS11, AZU1, CAV1, CD59, SAXO4, TPSAB1, CCR7, IL1B, AGR2, CA9, CNKSR1, NAPSA, ITGA8, KLF2, ANKIB1, GPATCH2, IKBKB, CARNS1, CHI3L2, SLC29A4, CBX1, ARHGEF9, ING1, AKAP6
